Source: Rummagene, which extracts columns of genes from supplementary tables. Genes are given as human symbols even where the study used another organism, and not in the table's order.

Genes (12): MFAP5 NT5E HLA-DQB1 DPP4 ENTPD1 CXCL2 MMP11 CXCL8 CD74 CXCL12 VEGFA MMP1
Column: MCO2-6-e70172-s001.docx-0-Protein_reported_in_figure

Genes (20): HLA-DQB1 CD74 ACTA2 CXCL12 CXCL2 DPP4 FURIN CXCL8 MFAP5 NT5E S100A1 TNC FAP MMP1 ENTPD1 IL6 PDPN COL11A1 MMP11 COL1A1
Column: MCO2-6-e70172-s001.docx-0-Gene_name

Paper: PMC12006666
